Paper: PMC9213477 (part 1 of 2)
Gene lists read by software from the paper's tables and supplementary files (Rummagene). Names were converted to human gene symbols, whatever the organism studied; row order is not kept.

Column: 41598_2022_14675_MOESM10_ESM.xls-BRCA_tDMRs-Unnamed_6
Caption: allowing researchers to prioritize mutations and DMRs based on representation in cfDNA (Supplementary Data **5**)  Supplementary Information 10
Genes (195): AGO2 LHPP TMEM201 GOLT1B CADM3 IRAG1 MELTF NMD3 RIPOR2 PARP1 GDPD3 DNAH6 ETV5 RSPRY1 IDUA ZAP70 ZNF672 CERK RFX1 MIB1 SACK1E CREB1 ITPRID1 PGBD5 POLR3A FCRL5 TRPC5OS RFLNA BOC PDE1C RHOBTB1 RRP1 ST3GAL1 NXPH4 APBB3 UBE2S QKI KCNE1 TBC1D24 PPP1R12C RSPH1 PDSS1 MAP4K4 ANKRD66 ZNF696 MTRR TMEM132A TOP1MT SH3YL1 TNNT1 SPTA1 PCNX3 MITF RBM47 DUSP15 SCN11A MAPK13 IFI16 CDH20 DENND2D FAM237A MPEG1 PRPF3 ZFAT ARRDC2 MUC15 SIRPA TMEM132D SH3BP4 PABIR2 SPX ZNF438 ADARB2 OR10J5 LYPD8 GNA15 ZDHHC23 SEL1L TMEM51 DOK5 KCNA1 MAP1LC3A RGS1 COX6B2 SDR42E1 SWAP70 DTYMK ARL5C SLC38A4 IL15RA GNAL METTL22 UGGT1 SNTG1 STON2 CD55 NTM ABCG1 GFPT2 GLT8D1 CALML3 AGR3 MAFA GRINA SIRPB2 PRUNE1 SNX29 RAVER2 DGKQ NUAK2 STOX2 ELOB KAZALD1 TBC1D3 ABCC5 KMT5C SIRPD SLC26A7 ARSI MTMR2 C8A MYH13 CAV3 PPP1R9A SULT2B1 TAPT1 SMCP FYB1 POT1 DISP3 SEMA6C SYCP2 GCNT4 RNF186 MAP3K4 DDC OR5AP2 KCNJ15 GRHL1 MRGBP CTNND1 TASOR2 PLEC ASAH2 FLNB FCRL1 ANKRD60 CDK5R1 CORO1B CACNB2 ARID5B TM4SF4 F7 INSIG1 DNAH5 EDDM13 RAB22A ANK3 CYP20A1 ITGB7 STC2 RNF2 PRIM1 SAMD9 EFCAB10 HRNR GALNT17 SPACA4 CAMK1G RANBP3L HS3ST4 ETV6 AGPAT4 CACNA2D3 KCNA5 MYORG RYR2 NALCN VSIG8 PRRX1 FLG LY96 PPFIA3 ANKRD62 SCN10A MAP1LC3C DCAF15 FAM221B FAM114A2 SAMD9L QTRT2 SEMA4C EPS8L1 PAG1 DCDC2C

Column: 41598_2022_14675_MOESM10_ESM.xls-BRCA_tDMRs-Unnamed_14
Caption: allowing researchers to prioritize mutations and DMRs based on representation in cfDNA (Supplementary Data **5**)  Supplementary Information 10
Genes (170): GRM3 TTPAL VWC2 AP5B1 ZNF445 CCK ITPA PIP4K2A KCNJ9 PTGR3 CAPN12 ABTB1 PRKCB SCML4 PLA2G6 BLZF1 SERINC3 ARFGAP3 VWCE PREP ATP2B4 GALNT17 PROC NXPH1 PRDM8 GOLGA6L7 SCMH1 TNFRSF18 SYCP2 CMTM3 NRG1 ADGRB1 RHO QRFP ARVCF HGFAC HNRNPA3 COMP HPN KIAA1614 CNOT2 IQSEC1 PPP3CC LPCAT2 KCNJ6 HOXC9 FBXL14 TMEM125 SLC16A5 IL17RC CALHM2 ZNF565 ADAMTS16 CYTL1 IGLON5 VRK3 NRN1 NID1 STEAP4 KCNA3 PHOX2B SLC45A4 PLXND1 TDRD10 STAB2 GAREM2 RXRG METTL13 ATP11A CCL28 HOXC8 AMDHD1 RYR2 LIMCH1 PAQR6 ADSL LUC7L SLC25A33 GCM2 RASSF2 AREL1 RPRML TRAIP ALDH1A1 IRX4 NPFFR1 IRF4 PRR15 JMJD4 CCDC33 SLC23A2 NFATC2 VPREB3 SMIM12 PGPEP1 CMSS1 TUBB2B FOXD2 EFNA3 ROR1 CCDC181 SPATA9 CNNM2 KPNA1 BHLHA9 HSD3B1 CYP4F8 TRIM71 DNAH1 GNAL A4GALT RPL7L1 GTPBP2 ST6GALNAC3 IRX1 GCK CLSTN2 STRIP2 BTBD3 SPEGNB SEMA4A FOXI2 GOSR2 FNDC3B ITGA1 ITGAV PPP1R13L FMNL2 SCAMP1 CAMK2D EGFLAM ZNF578 ALX4 ARHGAP40 SLC35D1 CNTNAP5 SGSM3 PHOSPHO1 SETBP1 THRB KLK2 CCDC38 CACNG3 ASIC4 LYPD1 RGL3 SCARB1 TXN HTR3C SLC38A6 UGT3A1 PPP1R16B TECPR1 CRYGN CEACAM5 FLT1 ALDH2 MTMR3 CNBD1 ID4 TNIK NME7 ERICH6B GATA3 ERI1 BATF3 MTR TAB1 NTHL1 WWP1

Column: 41598_2022_14675_MOESM10_ESM.xls-COAD_tDMRs-Unnamed_6
Caption: allowing researchers to prioritize mutations and DMRs based on representation in cfDNA (Supplementary Data **5**)  Supplementary Information 10
Genes (199): SIRPB2 ANKFN1 C11orf96 TRIM6-TRIM34 DNAAF9 DCT CPT1A OLFM2 TATDN1 SULT2B1 S100A8 SPX ST6GAL1 CD55 INSIG1 ARMH2 SIRPD ZSCAN18 SLC24A3 FNDC11 IL16 IQUB APBB3 CLPTM1 DNM2 TACC2 LRRC75B STK39 MFSD12 EXT1 TMBIM6 RIOX2 NME3 MRGPRX4 OR52N2 FAM117B MMP17 PCLO TSHZ2 KCNE1 RNF213 CWF19L2 DLGAP4 ZNF775 FBP2 ERI1 DGKI EPB41L4A NRSN1 MRGBP RECQL KRT18 ATG5 DMRTA2 LDHB TCAIM MROH9 SPRED1 CENPI ST14 GOLT1B PREX1 PLPP7 ZNF692 ADGRF4 GPX4 CDH9 USH2A PABIR2 PNPLA8 TYRP1 ABCC10 TASL TOX2 COX16 LYPD8 SEC11A ADAP1 NOG TM4SF4 MUC15 TMEM108 SLITRK6 CCDC71L TRAPPC3 PDCD1LG2 CNTNAP4 SNTG1 KLHL32 SLC30A10 ABCG1 CNKSR3 CNKSR2 AGO2 CAV3 ERCC5 SMIM24 SLC9D1 CD99L2 PASD1 TRDN NDUFB9 NOX4 VPS36 TOMM40 LSM11 HUNK SWAP70 CD9 PIP FGFRL1 ZSCAN1 SNCG GABRA6 SLC20A2 RARRES1 TFRC CREB1 GAK ARMH4 ITGA9 SPOCK1 PPFIA2 NPAS2 TLE7 A2ML1 WFS1 TIGD6 SH3BP4 RPS6KA6 ITPRID1 TMEM132D MYOF CLINT1 SCGN C7orf33 FLNC FRMD1 SNRPN ZBTB16 UBE2I POT1 RNASE4 NEK7 WSCD1 ST3GAL1 FAHD2A TBC1D8B BIRC3 ACYP1 ITGAD PCDH11X ZNF263 ZBTB7A UMOD GUCY1A1 SOD1 NEIL2 CLDN25 NELFA H3Y1 PRKD2 ARL4A EVA1C TAPT1 DUSP4 NAV2 NKAIN2 THSD7A ACSF3 FLG CAMTA1 CAMK1G VSTM2L TYMP CNNM4 DPYSL4 RABAC1 ARID4A GEN1 BOP1 PEAK3 ABCB7 CANT1 UBE3A AMACR IPCEF1 SMAD7 UFM1 SPTA1 PUS1 SLC33A1 RNGTT CREB5 ZC3H12C FAT1 CDK5R1 CYP2W1 APCDD1

Column: 41598_2022_14675_MOESM10_ESM.xls-COAD_tDMRs-Unnamed_14
Caption: allowing researchers to prioritize mutations and DMRs based on representation in cfDNA (Supplementary Data **5**)  Supplementary Information 10
Genes (176): SNX18 MAST1 ADAMTSL3 ZNF44 ZNF875 ATF7IP2 GADD45B ZNF416 CLIP4 PRRX1 EVC ETS1 CCDC200 KCNC4 CNNM2 RIMS1 GRB14 HOXB5 SORBS2 SLC29A3 PLXND1 PSTK KCNA5 FPR1 RASGRF1 MSRB3 ITPA TRMT5 FRMD1 GRIN2C GDPD3 SHISA9 SMIM43 IRX4 NPR3 GABRG3 GRB2 DDX25 RFXAP TOP1 TRHR PYDC1 PDGFC MAFB MOK WFDC12 PREP FKBP8 NLGN4X DICER1 GPR88 GYS2 ZNF723 STK25 ALDH1A1 SLC25A37 PNPLA7 POFUT2 CCSER1 NRG1 FSTL1 EGFLAM CMTM3 ST6GALNAC5 EMILIN3 NELL1 DMRTA1 ZNF320 SYCP2 PABPC4L MARCHF11 SYT14 GATM HEPN1 NFIC ZNF154 GNB4 GOSR2 CHD6 CR1L PTPRZ1 RBM46 ARFGEF1 HOXA5 CDK5R1 HOXA3 HHEX TMEM51 HOXB13 ELN RASGEF1A ZNF714 CPLX2 GPR83 CACNA1E MOS VWC2 ZNF431 NANOS1 DMRT1 CD99L2 KICS2 SH2B3 DDI1 ATP10A LRRC15 IRF4 GFRAL PEX5L GOLGA6L7 DLGAP1 FLT1 NRN1 CD37 RYR2 SLC38A6 SSU72 KCNJ6 MAP10 AMDHD1 LRGUK MAFA ARPIN CCDC38 GOLGA5 RUVBL1 DZIP1 JAM3 TRIM71 ZSCAN18 GLIPR1L1 ZHX3 KCNIP4 GALNT17 CLIP3 SIPA1L3 CFAP221 TMEM196 ZNF418 NETO1 RYR3 TLX2 SMAD9 LPIN3 UBE2B GPR153 FBXL7 CIART HRH2 ANO9 NR1H2 CRTAM MICU3 PIP4K2A GYS1 MTERF2 PCDHAC1 CLDN5 BTBD3 KMT2A ADCY8 SHC4 SPOCK3 TTF1 PRKCB TMPRSS15 LZTS2 CD46 APLF MX1 MAP9 TTC9 ZNF524 KLHL10 PLCG1 ZNF667

Column: 41598_2022_14675_MOESM10_ESM.xls-KIDNEY_tDMRs-Unnamed_6
Caption: allowing researchers to prioritize mutations and DMRs based on representation in cfDNA (Supplementary Data **5**)  Supplementary Information 10
Genes (177): SLC49A3 C4orf54 KCNJ2 SDK2 DLG2 MDGA1 ST6GAL1 CD151 ANO9 NUAK1 MSRB1 GAS2L2 NFIB BTBD2 CD47 CCDC33 PRAC1 ASPG TANC1 PRAC2 SRPRB ZNF692 CAPN15 APOL2 HGFAC ARHGEF16 C11orf96 OSBPL5 PCGF5 NAT2 CA12 DFFA COX16 OMG EHHADH BCAR1 IL17RC TBC1D16 MUC1 TBC1D7 ADAMTS2 CUEDC1 UTP20 SLC25A34 SLC22A2 EIPR1 MCCC2 PRMT3 RCN3 GSG1 WARS1 FUT7 BCAM NDUFA10 PDLIM4 SCAND1 PGLYRP4 GSAP FHIP2B CLDN10 PNMA1 DDX3X CHIT1 RNASE8 KLK2 SIN3B CLCNKA TGOLN2 PPP2R2D AMACR SLC7A5 CD55 CD96 SLC17A2 GFOD1 KRTAP4-4 ELL NAV2 ATP8B3 AGXT2 UMPS S100A5 RNPEP PPP1R1B PPP2R1B TMEM233 LIMK1 XRN1 LRRFIP1 GPN3 POLH FBXO38 KLHDC7A C2orf68 MCM3 TMEM80 ACSM5 PTTG1IP SNX29 ITGA5 DOP1B CHRM1 CALD1 SLC6A19 TINAG IL17RE AXIN2 FILIP1L FMN2 PRDM7 LPCAT3 AMZ1 HSPG2 DAGLB IFNG TMEM267 GAS2L3 EDC3 TDRP BRAT1 ZNF366 SHROOM3 ANGPT2 SPTBN2 MECOM STK25 APOL4 METAP2 HS3ST1 ATP5ME BRSK2 NEIL2 NET1 HOXB13 SYNGR2 MAP3K12 ITGAE STOML1 GINS2 SLIT1 S100A6 PPP1R9A CREB5 ENTHD1 CA9 SLC34A2 ERRFI1 CDK11B PGAP3 VGLL4 ERFL SLC17A3 NCK2 FASTKD3 FBXO7 PPP1R2B KDELR2 SERPINA3 ARHGEF3 EPB41 PDSS1 CAV2 DCAF5 RHBDL1 IYD ADGRA3 SERPINA4 HMGXB3 SLC5A10 MCF2L GPR153 ACSM2A ERI1 APOL3 FERMT1 BMP6 FTL

Column: 41598_2022_14675_MOESM10_ESM.xls-KIDNEY_tDMRs-Unnamed_14
Caption: allowing researchers to prioritize mutations and DMRs based on representation in cfDNA (Supplementary Data **5**)  Supplementary Information 10
Genes (82): OSBPL5 CCDC200 SNX18 GOLGB1 ZSCAN29 PLIN2 PTGFRN PHOX2B EMX2 SPATS2L ITGA5 ADD1 SH3BP2 DENND2D ATXN7L2 RAB3C CIC SLC9B2 DNAH1 THY1 PLEKHG6 LCMT2 HAPLN2 FZR1 B3GAT3 MUC15 ARMH2 HOXC12 MAPDA HELT HOXC4 STX10 PDGFRL GPER1 PON3 VRK3 PNMA8B QPRT ABRA LIMCH1 LRRN2 MCF2L CYB561D1 EEF1AKMT1 EPB42 TGM5 CD37 FIMP1 PDLIM4 C1QL3 EFNA2 ITGB3 CMTM3 CCDC33 TGM7 FBLIM1 CRYBA1 NPY MGAT5 RP1L1 ZNF565 FLACC1 WWP1 INPP5K TUBGCP4 RXRG LMO3 STEAP1B AMDHD1 MLXIPL DOK2 STAP2 PREP HNRNPA3 HAS3 ALDOC ADCY9 SLF2 FGF2 NECAB2 SPAG5 LGALSL

Column: 41598_2022_14675_MOESM10_ESM.xls-LIHC_tDMRs-Unnamed_6
Caption: allowing researchers to prioritize mutations and DMRs based on representation in cfDNA (Supplementary Data **5**)  Supplementary Information 10
Genes (203): CMPK2 EXT1 CLSTN3 SRP19 HUNK IRAK3 EPHA6 TRIM65 SLC24A2 LINGO2 SPRR1B SLX9 CDH9 NDUFB9 ITPRID1 USP17L4 MAFA F2 KLRD1 KCTD8 GRXCR1 DCUN1D5 C1QTNF7 ABCG5 PRRX1 FSHR STEAP3 OR52D1 RHBDF2 RREB1 ATPSCKMT TEX36 FYB1 NHLRC3 QTRT2 OR51B5 RIMKLB LRTM1 DNAJB6 FAM47A KCNA5 RAB22A ARMCX6 ZDHHC23 SIPA1L3 ABHD2 MMP26 INS-IGF2 MDGA2 SCN11A SOD1 KIF3B ZNF692 NTHL1 FCRL5 SLCO5A1 SPTA1 CD14 POLE IQCF2 GRB7 SELENOO CNOT4 MMS22L SLC6A18 PDE1C SKI CREB1 ADCY10 EVI5L DCDC2C GASK1A PLA2G2F HSH2D SCN10A EPPK1 CDK12 FAR1 PRR5-ARHGAP8 DYNC2H1 DCPS CTTNBP2 GJD3 ARMCX3 ADAMTS8 FBXL20 CDK5R1 USP33 CLPTM1 CCDC124 KMT5C HDAC4 PPIF ATOX1 APCDD1L TAS2R1 PENK CFAP46 NACC2 MC3R C9orf72 MYT1L KRT18 ANKRD60 CACNA2D1 PER2 CACNB2 GPR132 PGLYRP4 ARMCX2 BIN1 TOP1MT MROH1 CA1 TKFC TMEM132D KCNE2 MMP17 TOLLIP SPOPL LRP5 CA2 SSC5D PAQR9 TCHHL1 PLCB4 OR51Q1 NCOA2 CHADL ZBP1 MS4A4E PRL DYNC2I1 CCDC22 ZNF239 LRG1 MRGBP PLEC EFCAB13 RARRES1 PYHIN1 ESPNL C20orf202 FLG TEDC1 EPB41L3 SPRR4 OR51M1 PRR5 SLC36A3 THOP1 MPEG1 ID4 MC2R RBMS3 RFXAP TATDN1 FLG2 ITGB7 OR51B6 ADCY2 SMCP OR51I2 SLA TRIM77 CA3 ZNF19 OPCML LYPD8 COX6B2 MAB21L4 SPRYD3 CA5A SYCP2 PPP1R1B ZNF667 SPO11 MYO10 OR51F2 TMEM74B GABRA6 TNS2 RYR2 CRK RBM4B RAD23B ABCB7 DUSP10 MRPL16 COL6A2 NTM DOT1L H3Y1 CAMK1G KLHDC8A PXDN AKAIN1 PABIR2 AGXT ASTN1 SNURF SLC39A11 HCN1

Column: 41598_2022_14675_MOESM10_ESM.xls-LIHC_tDMRs-Unnamed_14
Caption: allowing researchers to prioritize mutations and DMRs based on representation in cfDNA (Supplementary Data **5**)  Supplementary Information 10
Genes (169): ECSIT PPFIA3 CRIP2 SLC2A9 PDZD7 KIF7 FOXO3 TRABD2B GRAMD4 CCDC200 AFG2B PREP TIAM1 LRGUK CLDN5 CORO6 IL22RA1 NDUFB4 PLEKHB1 ADAM22 TMED10 CRYBG2 RFLNA TRIP10 TRIM9 SEMA7A NYNRIN GRB2 LRRN2 IRX2 MTR SPSB2 ZNF710 SLC26A1 GSTP1 HNRNPA0 SPINDOC RPS6KC1 IER2 SAE1 CMTM3 SHISA3 HJV KCNJ8 DAB2IP PARP1 IRF4 FOXD2 FMN1 MAP4K5 METTL13 SYNGR3 HACD4 ODC1 HSD3B1 ACTG1 ODF1 PNMA8B SPATS2L AMDHD1 APOBEC3A SCYL1 NKX2-4 H2BC9 NFKBID HNRNPA3 CERS1 HIVEP3 GPAM PCARE BOLA1 DYDC1 PTK2B ZNF254 TRIM28 QPRT CIC TAFA1 PC MTMR3 HGFAC CBX3 CA5A LINGO4 NT5E SEM1 LRRC4B IL12RB1 GTPBP2 SNX18 PABPC4 STK25 PGPEP1 CFAP221 H4C7 ABCG8 ADAMTSL3 MARCHF11 CAPN8 PPP2R1A IRX4 GFRA3 PDGFB RHD NRARP ANXA2R TMTC4 SLC27A5 CAPN12 ZAR1 DDAH1 NKX3-2 ASAP2 CDHR2 MREG STAB2 GRK6 LRRC15 TECPR1 NR1H2 CNNM2 PRR19 KCNA2 RASSF5 MCTP1 RASAL3 H3C7 TUBA1B FAIM CCAR2 SH3YL1 TMEM125 H4C6 TSPAN9 PCDHA3 LUC7L RHBG H3C8 PTK7 HMGB2 MAP3K20 HOXA13 SH3GL3 TFR2 TFAP2A PITPNM3 H1-3 PRRX1 HSD3B2 EVX1 CYBA MED23 SLC10A4 PIP4K2A ROR1 SACK1F CFAP90 PLA2G6 PRPH CAPN2 NR1I2 MYO10 CNTN2 KRT38 CCDC159 SPATA9 DCDC2 IRX1 CCDC38

Column: 41598_2022_14675_MOESM10_ESM.xls-LUNG_tDMRs-Unnamed_6
Caption: allowing researchers to prioritize mutations and DMRs based on representation in cfDNA (Supplementary Data **5**)  Supplementary Information 10
Genes (146): UMOD TATDN1 EDC3 NTM GPR17 VSIG8 VMA22 ELOB LYPD8 CCRL2 AMIGO1 EXO1 RGS12 RAB18 CD99L2 ANKRD62 BECN2 PRPF18 AP5Z1 TTLL6 AGXT2 COL22A1 SPTA1 OSBPL5 CRACD QTRT2 ELL ASPSCR1 PLEKHB2 WFIKKN1 GRINA ASAH2 HNMT PGLYRP4 ACSM2A ATPSCKMT UBE3A NLRC3 ANKRD36B METTL3 DYNC1H1 OR5M8 CUEDC1 HUNK FMN2 ASB1 AMACR SLC6A19 PDCD4 TBC1D3 VSTM2L CDK5RAP2 TMEM132D ATP6V0C SULT2B1 FGF22 SIRPD MRPL4 SMCP LMTK3 ARSI ZNF692 RIPOR2 PRKCZ CXCR6 STOX2 TLE7 KCNA5 KIDINS220 ARID5B ZNF672 CENPI ADAMTS2 AGO2 H2BC1 C11orf21 PPP1R12C CD96 SPRR4 INS-IGF2 ABCG1 AIF1L SOD1 PLPP2 RBM6 ADGRF4 IFT140 WDR37 HOXB8 AFG1L ST3GAL1 LIN9 GABRA5 SLFNL1 TBC1D14 TGM2 MSANTD2 NCALD ARMC9 EVA1C G3BP1 ACLY S100A8 FOS ZFAT CNTN2 NDUFB9 INO80E GRIN2C MYH13 CD55 SMAD6 MUC1 TRPC5OS BTBD16 SNED1 KRT18 DNAH6 RAI14 TSPAN13 GP2 GFPT2 EPS8L1 PASD1 SIRPB2 ODAD4 RNF213 VAC14 ABCB7 TMEM156 ALPL CASZ1 ETS2 MPEG1 SIRPA OR52N2 TAPT1 GRIK5 MGMT PUF60 ANKFN1 ACSM5 NEIL2 PABIR2 MRGBP ZDHHC23

Column: 41598_2022_14675_MOESM10_ESM.xls-LUNG_tDMRs-Unnamed_14
Caption: allowing researchers to prioritize mutations and DMRs based on representation in cfDNA (Supplementary Data **5**)  Supplementary Information 10
Genes (137): FGF18 ITPA TRIM28 KRI1 SEM1 IRX1 PRRX1 ALX1 PTGR3 PALM3 MAP3K20 NPC1 ANKRD30B GLIPR1 EPS8L2 GPER1 FAM110D RXFP4 DNAAF19 MTR IRX4 GPR84 ERICH1 KRR1 HOXA3 TBX1 MAPK8IP1 THOC3 NT5E F2RL3 DESI2 KRT222 PRR15 NRN1 FOXO3 RCN1 BCL6 LIMCH1 PLEKHN1 CEACAM5 GOLGA6L7 ADAMTS16 ERI1 MARCHF11 IRF4 SALL1 CMTM3 PREX1 CNBD1 KCNA2 FIMP1 CDKN2D SLC6A2 PGAP1 GOSR2 BTBD3 DIS3L KCNE4 HOXA13 NPY RPRML PAX6 VPS39 ZNF638 SPATS2L JMJD4 CDK5R1 ZNF420 SCGN GGACT CNTNAP5 PIMREG A4GALT CERS1 FBXL7 HNRNPA3 NKX3-2 KCNJ6 GNAL SOX9 NFE2L1 SCAMP1 PREP PIP4K2A MEOX2 STAB2 SOX2 SRC TFAP2A PIEZO2 AP5M1 FOXD2 HOPX DICER1 CFAP221 SNX18 TECPR1 ANAPC13 LUC7L SLC38A6 GALNT17 CACNG3 HTR1D PHOX2B NPTN HOXB2 KLC2 ZFHX4 RNLS SETBP1 SRSF10 AREL1 HSD3B1 ATP11A TUBB6 ARVCF RASL11B DYNC1H1 CNNM2 ARFGAP3 ROR1 GIPC2 LRRN2 RXRG CNGB1 FLT1 GCM2 EXOC5 GCK HSD3B2 AFG2B PTPRU STYX ODC1 ST6GALNAC3 ITGA5 HOXA5

Column: 41598_2022_14675_MOESM10_ESM.xls-PRAD_tDMRs-Unnamed_6
Caption: allowing researchers to prioritize mutations and DMRs based on representation in cfDNA (Supplementary Data **5**)  Supplementary Information 10
Genes (156): SIRPB2 SPTA1 TECTA TAPT1 IPCEF1 DNAH5 NAV2 ERICH1 MMP17 CTU1 UIMC1 SLA TBC1D16 ZDHHC23 PRKAR2B CENPM IDUA ATPSCKMT SCN3B IFNG SLC30A10 TRPC5OS UBASH3B MTMR2 INS-IGF2 RSPRY1 RFX1 NUAK2 VSTM2L CCND1 RGS7 SULT2B1 LCE1F NME4 CALML3 PINLYP SMOC1 LMF1 GLRX3 DUS1L KCNA5 MYORG OR52N2 ACSM1 IGSF21 TOGARAM2 TEX29 EPS8L1 ARHGEF16 ST3GAL1 PIK3C2G PDGFA CPNE7 PARP11 TESMIN HMGXB3 TMEM108 GRINA MDGA2 TMEM201 GPR17 TMC5 FCRL5 CD99L2 TOP1MT SLC9D1 ITPRID1 PDE1C DENND2D VPS37D COL23A1 SLC45A4 GUCY1A1 ZKSCAN3 LY96 DTYMK PCDH11X CREB1 AKR1C4 MC3R EMP1 IL17RA PPP1R12B FH GPR132 SLAIN2 MRGBP GABRA5 CUX1 ETFB PAQR6 MYH15 CERK PPP1R12C STOX1 ADCY10 OR10J5 ESYT2 CIP2A BNIP3 PRIM1 TARS1 HNMT MPEG1 RPS15 INSL6 ZNF559-ZNF177 ARHGAP31 ANKRD62 SPX SPRR4 TAC3 PASD1 ELL MOB2 ETV5 TSR3 SIRPD ZNF766 SMCP MYH13 S100A8 GFRA1 ASAH2 ALDH5A1 KDM4B TAS2R3 SLC30A4 ALPP WTAP UGGT1 FADD CHST6 RABL6 LDHB SPINK6 SMAD6 MCF2L NKX6-2 G3BP1 CTTN AMACR ARSI MROH9 SACK1E SYT2 CCDC40 UPK1B RPL9 PLEKHB2 CDK5R1 C16orf96 FOXJ1 ZNF486 SPACA4 GRID2IP

Column: 41598_2022_14675_MOESM10_ESM.xls-PRAD_tDMRs-Unnamed_14
Caption: allowing researchers to prioritize mutations and DMRs based on representation in cfDNA (Supplementary Data **5**)  Supplementary Information 10
Genes (154): STAT1 RAI14 PACSIN3 HSD3B1 ITGA1 RAPGEF1 DNAJC1 TRAIP KCNA3 TRAK2 IKZF3 TRIM72 NIM1K TOP2B SLC24A4 ZNF445 SATB2 SALL2 ZFP64 SPACDR HOXD8 SLC39A11 LYPD6B SLC25A37 BLZF1 SCML4 PEX10 HOXD9 LRFN4 SCAMP1 BBS10 SLC45A4 CRYBA1 GCK SLC25A32 PGGHG DICER1 CTNND2 NME7 GHRH TNC FKBP9 ITGA11 IL17RC TIMM50 SNX30 PPP4R3B AREL1 GLYATL1 BUB3 RXFP4 CAMK2G ISL2 ZSCAN20 CCDC181 EPSTI1 PCP4 CPED1 ALG8 GRB7 GJA3 TMEM106A KIAA1614 EGLN3 MOB3B H4C4 CAPN12 PSTPIP2 IL17RD ST6GALNAC3 LY75-CD302 POLD4 A4GALT RPUSD1 TMEM125 GCM2 CLDN5 SERPINB9 FKBP8 SERPINB1 HOXD12 APOBEC3A PPP3CC HFE ZC3H8 CMTM3 FBXL14 F13A1 FOXD2 TAB1 PRG3 H3C8 TIMM17B TBX3 KCNC4 FAM32A LDAH WNT3A FBLN7 THADA RFLNA SERINC5 CD74 NES GALNT10 PAX9 ITGA5 RHO LEPR RHOBTB2 PKNOX2 SARDH BEND5 ANXA13 TNIP1 VPREB3 RGL3 ARFGAP3 GYS1 PREP BAZ2B EVX1 GNG13 INPP5B GATA3 TNIK TXN KCTD2 EVC2 TOX2 ZNF385A EVC PTGER4 MSRB3 OSR2 BARX2 BMAL1 PFKFB4 UBQLN2 CELA2B CFAP90 FRMD1 RBM45 CCBE1 KLF8 GPR157 FGGY GOLGA6L7 CNNM2 CCDC38 H1-1 ITPA NFIB KRT38

Column: 41598_2022_14675_MOESM10_ESM.xls-STAD_tDMRs-Unnamed_6
Caption: allowing researchers to prioritize mutations and DMRs based on representation in cfDNA (Supplementary Data **5**)  Supplementary Information 10
Genes (98): EFCAB6 IZUMO1 SRPX2 ACSS1 ADGRF4 CHID1 SLC19A1 BHLHA15 PEX10 LYPD8 BOP1 KDELR2 C4BPB CTTNBP2 CFAP36 NBPF6 APCDD1 USP28 TEKTIP1 CANT1 TOMM40 PLXNA3 IKZF1 WDR45 ABCG1 LRP11 TNNT1 PRKAB1 EXT1 COX6B2 AKR7L FOSL2 SLC24A3 ZNF611 ZNF185 KMT5C PPP1R37 PROZ FAM167A H2BC9 CWF19L2 SDF4 MUC12 WBP1 MOSPD2 NKX6-2 SIRAL2 SEC11A TYMP ADSS1 AMZ1 INTS4 ADGRE1 KCNH7 PPP1R9A CAMTA1 GUCA1B CYP3A5 SPTA1 SESTD1 OTOG POPDC3 CLDN18 SELL FSHR PNPLA8 ACOXL FBP2 RPL26L1 PYGB SPX QKI FUT8 CCDC71L FAM117B TOX2 VSTM2L MED29 NAXD ABHD2 DDC RIT1 SLC9A1 ZFR MZF1 DAGLB PNPLA7 AGO2 TACC2 PEAK3 CMTM3 KAZN EOLA2 GPER1 ACTRT1 KIAA1614 VAC14 EPS8L1
